Paper: PMC9580137
Source: Rummagene, which extracts columns of genes from supplementary tables. Genes are given as human symbols even where the study used another organism, and not in the table's order.

Column: 12864_2022_Article_8937.nxml--NA
Caption: metabolic process, cellular aldehyde metabolic process, and other processes (Fig. 6A). Chemokine signalling pathway, Th**1**  Univariate and multivariate logistic regressionLCP1IGSF6TLR8HCKSLADOCK2RAC2LCP2PLEKCD53SERPINE1ENGANGLEPFLT1
Genes (15): ANG HCK ENG TLR8 LCP1 RAC2 SLA DOCK2 FLT1 IGSF6 CD53 LCP2 PLEK LEP SERPINE1
